Paper: PMC4937099
Gene lists read by software from the paper's tables and supplementary files (Rummagene). Names were converted to human gene symbols, whatever the organism studied; row order is not kept.

Column: 12035_2015_Article_9359.nxml--Folds_of_change
Caption: are essential for neuronal survival and synaptic plasticity. Our global profiling assay showed that THBS**1**  Genes in response to CEBPD induction and CEBPD responsive miRNAs in U373MG cells0.57hsa-miR-240.550.65hsa-miR-17hsa-miR-320ETV1ADAMTS5BMFABCA1CA2RGS2RHOU
Genes (12): DTX1, ID2, KITLG, PDGFRA, SYK, SLC1A1, PRLR, TNFAIP6, ITGA2, BCL2L1, SERPINC1, PTX3

Column: 12035_2015_Article_9359.nxml--Folds_of_change_1
Genes (7): ETV1, CA2, ADAMTS5, ABCA1, RGS2, RHOU, BMF
